Gene lists read by software from the paper's tables and supplementary files (Rummagene). Names were converted to human gene symbols, whatever the organism studied; row order is not kept.

Genes (10): CCL2 CCL3 CCL4 CCL5 CCL7 CX3CL1 CXCL1 CXCL10 CXCL11 CXCL9
Column: 41467_2019_9884_MOESM3_ESM.xlsx-Figure_S4-Unnamed_4
Caption: All relevant data are available upon reasonable request. The source data underlying Figs. **1**  Source Data

Paper: PMC6517419
